Paper: PMC3536974
Source: Rummagene, which extracts columns of genes from supplementary tables. Genes are given as human symbols even where the study used another organism, and not in the table's order.

Column: 109_2012_Article_942.nxml--Gene
Caption: and stenosis were included as covariates. A cutoff of FDR 5 % (P < 0.0**1**)  Genes differentially expressed between flow regions in rat and between BAV and TAVDisturbed vs uniform flowP valueZFP36L1ZFP36FLI1EGR1IER2SLC2A3FOSBTIMP1GRK5CCL2NID1ITGA5SOCS3FOSKLF2 aBTG2SGK1PLEKHO2PTGER4COL6A3FERMT2IL1R1PKD2 aGEMDAB2GPR116DUSP5CEBPBKLF4aSH2B3JUNBCDH5CD93CDKN1APTPRECALD1ERGELTD1ENGPECAM1CEBPDTHBS1KIAA0247IL4R
Genes (44): ADGRF5, ADGRL4, BTG2, CALD1, CCL2, CD93, CDH5, CDKN1A, CEBPB, CEBPD, COL6A3, DAB2, DUSP5, EGR1, ENG, ERG, FERMT2, FLI1, FOS, FOSB, GEM, GRK5, IER2, IL1R1, IL4R, ITGA5, JUNB, KLF2, KLF4, NID1, PECAM1, PKD2, PLEKHO2, PTGER4, PTPRE, SGK1, SH2B3, SLC2A3, SOCS3, SUSD6, THBS1, TIMP1, ZFP36, ZFP36L1
